Paper: PMC13683483
Gene lists read by software from the paper's tables and supplementary files (Rummagene). Names were converted to human gene symbols, whatever the organism studied; row order is not kept.

Column: 10142_2026_2083_MOESM11_ESM.xlsx-Sheet1-CD4
Genes (29): HAVCR2, TCF7, SELL, PDCD1, IL2RA, LAG3, CD4, IL1R2, RORC, ICA1, FASLG, CD8A, CCR7, FAS, IL23R, KLF2, CCR6, LEF1, CXCR4, CCL5, GZMA, GZMK, IL17A, CAPG, ANXA1, CXCR5, FOXP3, IL2, BCL6

Column: 10142_2026_2083_MOESM12_ESM.xlsx-Supplementary_Table_3_MR_table-Gene; 10142_2026_2083_MOESM12_ESM.xlsx-Supplementary_Table_3_MR_table-ENSEMBL_ID
Genes (11): NSUN4, TET3, TET2, NSUN6, YTHDF2, ALKBH1, YBX1, TRDMT1, NSUN7, NSUN3, NSUN2
